Paper: PMC12642428 (part 1 of 4)
Gene lists read by software from the paper's tables and supplementary files (Rummagene). Names were converted to human gene symbols, whatever the organism studied; row order is not kept.

Column: media-2.xlsx-OverlapAnnGenes_Peaks_DEGs-Unnamed_1
Genes (108): ABAT ABRAXAS2 AKAP6 ANGPT1 APOL6 APRT ATF3 BARD1 BIRC3 BMP6 BSCL2 CDKN1B CDKN2C CELSR2 CEP85 CHSY1 CLASP1 CLN6 CREBL2 DDX10 DDX60L DHX33 DORIP1 DRAM2 DUSP1 EDEM2 EHBP1 EID3 ELFN2 EML4 ENPP1 EPAS1 ESYT2 FAT4 FCRLA FGD6 FGGY FHIP1A FRMD8 FZD2 GADD45A GALNT15 GCLC GDF6 GDNF GMFB GNG12 HMGA1 HOXA10 HOXA9 HOXD8 HYCC1 ID3 ITGA2 KCNE4 KRT34 LIX1L LPP MAML3 MAN2A1 MBNL2 MSRB3 MYOCD NEGR1 NEXN NPHP1 NR4A3 NREP NRIP1 OLFML2A PADI2 PARD6G PHTF2 PKD2 PPP1R3C RAC2 RAI14 REEP3 RHBDF2 RIN2 RIN3 RNF138 RNF24 SAMD4A SFXN2 SH3RF1 SLC39A8 SLC5A3 SLC66A1 SPA17 SPP1 SPTBN4 SSPN TCF4 TES TGFBR3 TNFRSF6B TOP2A TP53BP2 TRPC4 TXLNB UFM1 USP14 ZBTB3 ZDHHC18 ZNF480 ZNF528 ZNF610

Column: media-2.xlsx-OverlapAnnGenes_Peaks_DEGs-Unnamed_6
Genes (964): ABAT ABCA6 ABCA8 ABCG2 ABHD17C ABHD2 ABLIM3 ABRAXAS2 ACAA2 ACKR3 ACTA2 ACTBL2 ACTN1 ACTN4 ADAM10 ADAMTS4 ADGRG1 ADHFE1 ADORA2B ADPRH ADPRHL1 ADRB2 AIRIM AKAP13 AKAP19 AKAP6 AKR1B1 AKR1B10 ALG3 ALKBH3 AMOTL2 AMPD3 ANGEL2 ANGPT1 ANGPTL4 ANKMY2 ANO4 ANXA2R APBB1IP APC APCDD1L APOL1 APPL2 AREG ARHGAP10 ARHGAP20 ARHGAP22 ARHGAP24 ARHGAP9 ARHGEF28 ARID3B ARL2 ARMC9 ARPC1B ARSI ASAP3 ASB13 ATAD2 ATCAY ATOSB ATP13A1 ATP2B4 ATP6V1A ATP8B4 ATP9A AVIL AVPI1 B3GNT2 B4GAT1 BAG3 BANK1 BARD1 BBOF1 BBS12 BCAT1 BCL10 BCL2 BCL2L12 BDNF BIRC3 BMP4 BMP6 BMPER BNC2 BOC BSCL2 BTN2A2 BTN3A2 BZW1 C11orf71 C11orf91 C11orf96 C12orf56 C12orf60 C15orf61 C17orf58 C1GALT1 C1QTNF5 C1R C2CD2 C3AR1 C3orf80 C4orf46 C8orf88 CALCRL CARD16 CARMIL1 CASP1 CASTOR1 CASTOR2 CAV1 CAVIN2 CBLB CCDC121 CCDC122 CCDC17 CCDC191 CCDC85B CCDC85C CCN2 CCN4 CCNA2 CCNB1 CCNB2 CCNY CD274 CD44 CD72 CD9 CDA CDC27 CDC42EP2 CDC42EP3 CDC42EP4 CDC45 CDC6 CDCA5 CDH2 CDH24 CDH6 CDK16 CDK19 CDK6 CDKN1B CDKN2AIP CDKN2C CDKN3 CDR2L CEACAM19 CEBPB CELSR2 CEMIP CENPH CENPV CEP55 CEP68 CFAP54 CHRM2 CHST11 CHST7 CIC CIP2A CKAP2L CLCF1 CLDN1 CLDN12 CLIC6 CLSPN CMC2 CMC4 CNIH3 CNTNAP1 COL14A1 COL16A1 COL27A1 COL6A3 COL7A1 COPS8 CORO2B CPA4 CPM CPNE7 CRACR2B CREB3L2 CREB5 CREBL2 CRISPLD2 CSF1 CSF1R CSNK1D CTSC CTSL CUBN CXCL8 CYGB CYP1B1 CYP24A1 CYP2U1 CYP3A7 CYS1 CYTH3 DAAM1 DACT1 DCBLD2 DCP2 DDAH1 DDIT4 DDX19A DENND3 DENND4C DENND6A DEPDC1 DEPTOR DGKI DHRS3 DKK1 DLGAP5 DLX2 DMD DMTN DNAH5 DNAJB1 DNAJC16 DNAJC22 DNALI1 DOCK10 DOCK4 DPF3 DPP4 DPP9 DPYD DPYSL2 DPYSL3 DSCC1 DSP DUSP1 DUSP18 DUSP2 DUSP3 DUSP5 DYNC2H1 E2F1 E2F7 ECM2 EDEM3 EDN1 EEIG1 EEPD1 EFL1 EFR3A EGR3 EHBP1 EIF1AD ELFN2 ELK4 ELL2 EML1 EML4 ENOX1 ENTPD4 ENTPD7 EPAS1 EPHA4 EPOR EPSTI1 ERBB3 ERI1 ESM1 ESYT2 ETV1 EXPH5 EXTL3 F2R F2RL1 FABP3 FADS3 FAIM2 FAM222B FANCD2 FBN1 FBXL18 FBXL3 FBXW7 FBXW9 FCER1G FGD6 FGF14 FGF2 FGF9 FHOD3 FJX1 FLNB FMN1 FNIP2 FOLR3 FOSB FOSL1 FOSL2 FOXC1 FOXC2 FOXF1 FOXK1 FOXL1 FOXP1 FRMPD3 FSIP1 FST FZD2 FZD4 FZD7 G3BP2 GABARAPL1 GADD45A GADD45B GALNT15 GATA6 GATAD2A GCLC GDF6 GDPD5 GEM GINS1 GINS2 GINS4 GIPC1 GLI1 GLS GMFB GMIP GNA12 GNPNAT1 GOPC GPN1 GPR137C GPR157 GPRC5A GREM2 GSTO1 GSX2 H2BC21 HDAC7 HDLBP HECTD1 HECW2 HEMK2 HERPUD1 HGF HHIP HMGB2 HOXA10 HOXA5 HOXA9 HOXB2 HOXB3 HOXB4 HOXD3 HOXD8 HPCAL1 HRH1 HS3ST3B1 HSD11B1 HSPB8 HTR1D HTRA4 HYCC1 IER5 IER5L IFIT2 IFIT5 IFT122 IFT88 IGDCC4 IGF1R IGF2BP3 IGFBP3 IGFBP6 IKBKE IL19 IL21R IL4R IL6 IL7R IMPA2 INF2 INPP4B INPP5A INPP5B INSYN2B IQCH IQCJ-SCHIP1 IQGAP2 IRAK2 IRF1 IRS2 ITGA11 ITGA2 ITGA5 ITGB5 ITGBL1 ITPKC ITPR3 JAG1 JAM2 JDP2 JMY KATNAL1 KBTBD6 KCNC4 KCNE4 KCNK2 KCNS2 KCNS3 KCTD16 KIAA1217 KIAA1549L KIAA1958 KIF11 KIF13A KIF13B KIF18A KIF23 KIF2C KIF3B KIRREL3 KITLG KLF10 KLF11 KLF13 KLF4 KLF5 KLHL15 KLHL29 KLHL8 KLLN KMT5A KRT14 KRT15 KRT18 KRT34 KRTAP4-8 L2HGDH L3HYPDH LACC1 LAMA4 LAMC2 LBH LCOR LGR4 LHX9 LIF LIG3 LINS1 LMCD1 LMNB2 LMNTD1 LMOD1 LOX LOXL3 LOXL4 LPXN LRRC1 LRRC17 LRRC42 LRRC8A LRRC8D LTBP1 LURAP1L LYNX1 LYST MACC1 MAD2L1 MAFF MALL MALSU1 MAML3 MAN1C1 MAN2A1 MAP3K14 MAP3K7CL MAP3K8 MAP6 MASP1 MAST4 MATN2 MB21D2 MBNL2 MCAM MCC MCU MDFIC MED30 MEIS1 MELTF MEN1 METTL21A MEX3B MFHAS1 MFSD2A MGARP MIDN MINDY2 MIPEP MIS12 MIS18A MKLN1 MKRN1 MKX MLLT11 MLPH MMP1 MMP12 MMP14 MMP16 MMP27 MMP3 MOGS MOSMO MOXD1 MPP7 MPZ MR1 MRGPRF MRPL49 MSH6 MSRB3 MTCL1 MTCP1 MTHFD2L MYBL1 MYC MYCL MYO1D MYO5B MYOCD MYOZ2 MYPN NABP1 NACC1 NALCN NAV1 NAV2 NBPF3 NCAPD2 NCEH1 NDC80 NDFIP2 NDST3 NECAB1 NEGR1 NES NET1 NEURL1B NEXN NFIL3 NFKBIZ NFYB NGF NHSL3 NIPAL4 NIPSNAP2 NKX3-1 NLRC5 NLRP1 NOL4L NOTCH1 NPC1 NPM2 NPR3 NPTX1 NR4A1 NR4A3 NREP NRG1 NRIP1 NRP1 NRP2 NRXN3 NTF3 NTSR1 NUFIP2 NXNL2 NYNRIN ODAD2 OGFRL1 OLFM2 OLFML2A OLR1 OPCML OPN3 OSR2 P3H2 P4HA3 PACSIN3 PADI2 PAFAH2 PAGR1 PALLD PALM PARP4 PBRM1 PC PCK2 PCLAF PDE4B PDE4DIP PDE5A PDGFA PDGFC PDLIM1 PEMT PFKFB4 PFN2 PGA5 PGM2L1 PHLDA1 PHLDB2 PHTF2 PHYHIP PIDD1 PIGV PIK3R1 PIM1 PIP5K1C PIPOX PITPNC1 PITPNM2 PKD2 PKN2 PLAC9 PLAT PLAU PLB1 PLCE1 PLEKHG2 PLEKHG4B PLEKHH2 PLEKHO2 PLK1 PLK2 PLOD2 PLPP4 PMAIP1 PNPLA3 PODXL POLR3G PPARA PPME1 PPP1R3B PPP1R3C PPP2R1B PPP3CA PRELID3A PRLR PRMT9 PRPH2 PRPS1 PRR5L PRRX1 PRRX2 PRSS3 PRXL2A PSD3 PSMG4 PSPH PTGER2 PTGER4 PTGES PTGS1 PTPRB PTPRF PTPRR PVR QRFP QSER1 RAB26 RAB3A RAI14 RALA RALGPS2 RALY RAMP1 RARRES1 RASAL2 RASL10B RASSF4 RASSF5 RASSF8 RAVER2 RBBP8 RBFOX2 RBM24 RBMS3 RCHY1 RECK REEP3 REEP4 RETREG3 RFC5 RFTN1 RGL1 RGMB RGS17 RHBDF2 RHOBTB3 RIGI RIN1 RIN2 RIN3 RIPOR2 RIPOR3 RITA1 RNASEH1 RND2 RND3 RNF128 RNF13 RNF144B RNF150 RNF152 RNF168 RNF227 ROM1 RPL15 RRAS2 RRBP1 RRM2 RSRC1 RUNX2 RXFP1 S100A16 S100PBP SACK1D SAMD14 SAMD3 SAMD4A SAMD8 SAPCD2 SCAI SCAP SCARB1 SCG2 SEC14L2 SEC16B SEMA3B SEMA3C SEMA4F SEMA6D SEMA7A SERINC2 SERINC5 SERPINB1 SERPINB6 SERPINB7 SERPINB9 SERPINE2 SERTAD3 SFR1 SGIP1 SGK1 SGMS1 SGMS2 SH3RF1 SH3TC1 SH3TC2 SHANK2 SHC4 SHCBP1 SHE SIDT2 SIPA1L2 SIPA1L3 SLC11A2 SLC16A12 SLC1A1 SLC1A5 SLC20A1 SLC22A23 SLC23A3 SLC25A15 SLC26A2 SLC30A1 SLC35A4 SLC35D4 SLC35E4 SLC37A3 SLC38A6 SLC44A1 SLC45A3 SLC4A4 SLC5A3 SLC6A9 SLC7A14 SLC7A5 SLC7A8 SLC8B1 SLIT3 SMAD3 SMAD6 SMAD9 SMPD3 SNAI1 SNX24 SOCS1 SPATA17 SPC24 SPMIP4 SPPL2A SPRY4 SPRYD3 SPTBN4 SPTLC2 SQOR SRD5A3 SRPX2 SRRM3 SSPN ST3GAL2 ST6GALNAC5 STARD13 STAT1 STC1 STMN1 STMND1 STYX SULF1 SULT1C2 SUPT3H SWAP70 SYDE2 SYN1 SYNC SYNJ2 SYNPO SYNPO2 SYT16 TACC2 TADA2B TADA3 TAGLN TARS3 TBC1D14 TBC1D9B TCF4 TCF7 TCF7L2 TCTA TECPR2 TEKTIP1 TENM2 TENT5A TENT5B TES TFB1M TFPI TG TGFB2 TGFBR2 TGFBR3 TGIF1 THEMIS2 THOC6 THSD4 TIGD7 TIPE3 TM4SF1 TMBIM1 TMEM106A TMEM106B TMEM119 TMEM154 TMEM158 TMEM177 TMEM217 TMEM231 TMEM245 TMEM52B TMEM62 TMEM63B TMEM97 TMTC1 TMX1 TNC TNFRSF10A TNFRSF10B TNFRSF19 TNFSF18 TNS1 TOP2A TP53BP2 TPX2 TRIB3 TRIM6 TROAP TRPC3 TRPC4 TRPM8 TRPV2 TSPAN13 TSPAN14 TSPAN2 TSPAN5 TSPAN9 TTC21A TTC7A TTPAL TUFT1 TXLNB TYRO3 UBALD2 UBASH3B UBE2C UBE2O UBE2S UCN2 UFM1 UGCG UHRF1 ULK4 UNC13B UPP1 USP14 VDR VEGFA VEPH1 VGLL3 VSIR VWF WDSUB1 WLS WNT2 WSB1 XDH XXYLT1 ZBED8 ZC3H6 ZCCHC14 ZCCHC8 ZDHHC18 ZFP36 ZFP36L2 ZFPM2 ZMIZ2 ZNF106 ZNF160 ZNF175 ZNF28 ZNF324B ZNF367 ZNF395 ZNF396 ZNF468 ZNF488 ZNF491 ZNF566 ZNF611 ZNF675 ZNF681 ZNF701 ZNF703 ZNF786 ZNF808 ZNF93 ZSWIM5 ZSWIM6

Column: media-2.xlsx-OverlapAnnGenes_Peaks_DEGs-Unnamed_11
Genes (33): APOL6 APRT ATF3 CEP85 CHSY1 CLASP1 CLN6 DDX10 DDX60L DORIP1 EDEM2 EID3 ENPP1 FAT4 FCRLA FGGY FHIP1A FRMD8 GDNF GNG12 HMGA1 ID3 LIX1L LPP NPHP1 RAC2 RNF24 SFXN2 SLC39A8 SLC66A1 SPP1 TNFRSF6B ZBTB3

Column: media-2.xlsx-OverlapPeaksVeh_ReceptorDEG-promoterOverlap
Genes (25): ANGPT1 APOLD1 CDKN1B CDKN2C CITED2 DDX60L ESYT2 FAF1 FZD2 HMGA1 HOXA10 HOXA9 HOXD8 NEGR1 NREP PSRC1 RAI14 RNF138 SAMD4A SERTAD3 SNRPA1 SPP1 TMEM186 TRIM56 TXNRD1

Column: media-2.xlsx-OverlapPeaks125_125DEG-promoterOverlap
Genes (345): ABCF3 ABHD12 ABL1 ACIN1 ACO1 ACTL10 ADI1 ADRB2 AHCYL1 AKR1B15 AMD1 AMPD3 ANGEL2 ANGPT1 AP2S1 APOLD1 APPL2 ARHGAP20 ARHGAP24 ARIH1 ASH1L ASXL1 ATOSB ATP13A1 ATP6V1A AVPI1 AZIN1 BBOF1 BCL3 BHLHE41 BMPER BZW1 C11orf65 C17orf58 C22orf39 CAV1 CBLN3 CCDC150 CD248 CD274 CD59 CDC42EP2 CDK16 CDKN1B CDKN2AIP CDKN2C CEBPB CEP152 CHMP7 CITED2 CLCF1 CNIH1 CORO2B COX7A2L CREBL2 CTDSP2 CTSC CTSL CYP46A1 DCAF11 DDIT4 DDX10 DENND3 DEPTOR DHPS DNAI3 DNAJB1 DUSP1 DUSP16 DUSP5 DUT DZIP3 E2F7 EDEM3 EDN1 EEF1G EEPD1 EGR3 EIF2S2 ELF1 ELP6 EPHA4 ERBB3 ESM1 ETFDH FAF1 FAS FBN1 FBXO11 FBXO31 FGF9 FJX1 FKBP9 FOSB FOSL1 FOXC2 FOXL1 FST FZD7 G3BP2 GABPA GABPB2 GADD45A GALNT15 GAPDH GCLC GLRX GLS GNA13 GNPNAT1 GOLGA1 GOLGA7 GREM1 GREM2 GRPEL1 GSE1 GSK3A HDAC7 HECTD1 HERPUD1 HMG20B HMGB2 HMGXB3 HNRNPR HOXA6 HOXD8 HRH1 HS3ST3B1 HSPBAP1 IDE IGFBP6 IKBKE IL17B IMPA2 INPP4B INPPL1 IRAK2 IRF3 ITPRIP JAG1 JAM2 JKAMP KBTBD2 KCNE4 KCTD2 KIF23 KIF2C KLF10 KLF5 KLHL25 KRT34 KRTAP2-1 LBH LMCD1 LOX LPXN LRFN4 LRP10 LRRC1 LTBP1 LYNX1 MAD2L1 MAML3 MAN1B1 MAN1C1 MAP3K7CL MED30 MELTF MEX3B MOGS MRGBP MRPL21 MRPS31 MT2A MTCL1 MTF1 MTFR1L MYBL1 NAA15 NAP1L1 NASP NBPF3 NCEH1 NCKAP5L NDUFA7 NDUFC1 NEGR1 NET1 NEXN NFATC4 NFIL3 NFKBIZ NOC3L NPR3 NQO2 NR2F2 NR6A1 NREP NRXN3 NUCLEOLIN NXNL2 OGFRL1 PACSIN3 PAGR1 PALLD PANK3 PCK2 PDE4C PDIA4 PFKFB4 PHLDA1 PIK3R1 PIM1 PITPNC1 PJVK PLEKHO2 PLK2 PLK3 PLOD2 PMAIP1 POLD4 PPP2CA PPP3CA PRELID3A PRPSAP1 PRRT2 PRRX1 PSD3 PSMB2 PSMB5 PSRC1 PTPN1 PTPN23 PTPN4 RAB1B RAI14 RARA RASAL2 RBFOX2 RBM24 RFFL RGL1 RHOA RHOBTB3 RIGI RIN2 RIOK3 RND2 RNF227 RNPEP ROM1 RRS1 RUSC2 S100A3 S100PBP SAP30 SART1 SEMA3C SEMA6D SERPINB6 SERTAD3 SFR1 SGK1 SIVA1 SLC16A3 SLC1A4 SLC1A5 SLC22A23 SLC23A3 SLC25A37 SLC35E4 SLC44A1 SLC4A4 SMAD6 SNRNP48 SNX2 SNX21 SOX12 SPATA13 SPATA9 SPHK1 SPP1 SPTLC2 SQSTM1 SSC5D SSPN STARD13 STX10 SULF1 SUMF2 SWAP70 SYNPO TACC2 TAGLN2 TASOR2 TCF4 TENT5A TFB1M TGFBR2 TGFBR3 TGIF1 THBS1 THOC6 TIGD4 TMEM106B TMEM165 TMEM186 TMEM205 TMX1 TNS2 TPX2 TRAF4 TRIM34 TRPC4 TTC7A TUBA1C UBB UBC UBL5 UGCG UPP1 USO1 VEGFA WFDC3 XKR8 YIF1A YPEL5 ZBTB14 ZBTB21 ZFHX4 ZFP36 ZFP36L1 ZFP36L2 ZMIZ2 ZNF260 ZNF263 ZNF367 ZNF446 ZNF491 ZNF584 ZNF600 ZNF701 ZNF703 ZNF83 ZSWIM6

Column: media-5.xlsx-DEGs-1499_siNTveh_vs_siVDRveh
Genes (1255): ABAT ABCA3 ABCA6 ABCG2 ABHD5 ABI2 ABRAXAS2 ACOT4 ACOT7 ACTA2 ACTC1 ACTN4 ACVR2B ADA2 ADAM10 ADAMTS1 ADAMTS14 ADAMTS15 ADAMTS4 ADAP2 ADCY5 ADGRE5 ADGRG1 ADGRL2 ADGRL3 ADH1B ADPRHL1 ADRA2A ADRB2 AFAP1 AGTPBP1 AHCY AIDA AIRIM AKAP6 ALDH4A1 ALKBH3 ALPK2 ALS2CL AMACR ANGEL2 ANGPT1 ANGPTL4 ANKFN1 ANKH ANKMY2 ANKRD1 ANKRD46 ANKRD50 ANKRD9 ANLN ANP32E ANPEP ANXA2R AP4E1 AP4M1 APOBEC3G APOL1 APOL6 APRT ARAP3 ARC AREG ARHGAP11A ARHGAP19 ARHGAP22 ARHGAP25 ARHGDIB ARHGEF19 ARID3A ARID5B ARPC1B ARPIN-AP3S2 ARRDC2 ARRDC3 ARSI ASB13 ASB3 ASB5 ASTL ATAD2 ATF3 ATG2B ATG4C ATOSA ATP2B4 ATP6V0A4 ATP6V0E2 ATP8B3 ATRNL1 AURKA AVIL B3GALT2 B3GAT3 B4GALT7 B4GAT1 B9D1 B9D2 BACH1 BAG3 BAK1 BARD1 BAZ1B BBOF1 BBS12 BCHE BCL10 BCL3 BCL6 BDKRB1 BDNF BEST3 BIRC3 BIVM BLCAP BLMH BMF BMP6 BMPER BSCL2 BTN3A2 BUB1B C11orf71 C11orf87 C17orf58 C1orf21 C20orf144 C2orf81 C3AR1 C3orf70 C4orf46 C6orf120 C6orf163 CACFD1 CADPS2 CALCRL CAMK1G CAP2 CARD10 CARD16 CASC3 CASP1 CASTOR1 CASTOR2 CATSPER1 CAV1 CAVIN3 CCDC102B CCDC117 CCDC191 CCDC33 CCDC40 CCDC6 CCDC71L CCDC89 CCL7 CCM2 CCN3 CCN4 CCNA2 CCND2 CCNE2 CCNJ CCNY CCRL2 CD163L1 CD248 CD274 CD2AP CD36 CD40 CD82 CD9 CDAN1 CDC20 CDC27 CDC42EP3 CDC45 CDC6 CDCA3 CDCA7 CDCA8 CDH2 CDH6 CDK15 CDK16 CDK18 CDK19 CDK2AP2 CDKN1B CDKN2C CDKN3 CEACAM19 CEBPG CELSR2 CEMIP CEP41 CEP55 CEP68 CEP85 CERS6 CFAP20DC CFAP54 CGB7 CHAC1 CHD9 CHIC1 CHPT1 CHRM2 CHST11 CHST2 CHST7 CHSY1 CIAO2A CILK1 CKAP2 CKAP2L CLASP1 CLBA1 CLDN1 CLEC11A CLIP3 CLMB CLN6 CLSPN CLSTN2 CMC2 CNIH3 CNOT1 CNTNAP1 COBLL1 COL10A1 COL11A1 COL18A1 COL7A1 COLGALT1 COMP COPS8 CORO2B COX11 COX5A COX7C CPED1 CPNE3 CRABP2 CREBL2 CRYL1 CSF2RB CTDSP1 CTDSP2 CTSL CUX1 CXCL8 CYB5R2 CYP1B1 CYP2U1 CYTH1 CYTH3 DACT1 DCLK2 DCP2 DCSTAMP DCTPP1 DDX10 DDX19A DDX60 DDX60L DENND4B DENND6A DEPDC1 DEPTOR DGCR2 DHX33 DIAPH3 DIRAS2 DKK1 DLX2 DNAI3 DNAI4 DNAJB14 DNAJB4 DNAJC16 DNAJC19 DNHD1 DOCK2 DOCK6 DORIP1 DPAGT1 DPM3 DPY19L3 DPYSL2 DRAM2 DRC10 DRC2 DSCC1 DTL DTWD2 DUSP1 DUSP2 DUSP23 DUSP3 DZANK1 E2F8 ECE1 EDEM2 EDN1 EEA1 EEF1AKMT4 EEIG1 EFHD1 EFNB2 EFR3A EGR1 EGR3 EGR4 EHBP1 EHD4 EID2B EID3 ELFN2 ELK4 EML4 ENPP1 ENTPD6 EPAS1 EPB41L4B EPG5 EPHA7 ERAP1 ERBB3 ERCC4 ERCC8 ERI2 ERMP1 ERN2 ESCO2 ESM1 ESYT2 EVI2A EVI2B EXOC5 EXTL3 FABP3 FABP5 FAH FAM111B FAM133B FAM167A FAM187A FAM222B FAM227A FAM234B FAM53A FAM8A1 FARP2 FAT3 FAT4 FBN1 FBXL18 FBXL19 FBXO33 FBXO44 FBXO45 FBXO46 FBXW7 FBXW9 FCRLA FERMT3 FGD6 FGF14 FGF9 FGFBP3 FGGY FHIP1A FICD FJX1 FLG FLNB FLRT2 FLRT3 FLVCR1 FLVCR2 FNIP2 FOS FOSB FOXC1 FOXD1 FOXK1 FRMD5 FRMD8 FRMPD3 FRMPD4 FRY FST FZD2 FZD4 G0S2 G3BP2 GABARAPL1 GADD45A GALE GALNT15 GALNT18 GALNT6 GAPVD1 GCLC GCNT3 GDF15 GDF6 GDNF GEMIN8 GFOD2 GGA2 GHR GINS3 GIPC1 GJB2 GLCCI1 GLDC GLIS2 GLS GMFB GMPR GNAL GNG12 GNPNAT1 GOLGA2 GOPC GPAT3 GPR137B GPR137C GPR150 GPR157 GPR183 GPR39 GPR68 GPX8 GRHL1 GRIA4 GRIN2A GRPR GSAP GSDME GSE1 GSTO1 GSTO2 GTSE1 GXYLT1 H2AJ H2BC12 H2BC4 HAPLN1 HDAC7 HDAC9 HDDC3 HEATR5A HECTD1 HELZ2 HEMK2 HERC6 HGF HIC2 HINT3 HIPK3 HJURP HLTF HMGA1 HMOX1 HOXA10 HOXA9 HOXD8 HPCAL1 HPS3 HRH1 HS2ST1 HS3ST3A1 HSD11B1 HSD17B10 HSD17B13 HSF2 HSPA4L HTATIP2 HUNK HYCC1 ICA1L ICAM1 ICAM2 ID1 ID3 IFI44 IFI44L IFI6 IFIH1 IFIT5 IFITM1 IGF2BP3 IGFBP3 IKBKE IL15RA IL16 IL19 IL27RA IL32 IL4R IL6R IL7R IMMP1L IMPDH1 INHBA INHBB INMT IRAG1 IRS2 ISG15 ISLR2 ITGA2 ITGA4 ITGB3 ITGBL1 ITIH3 ITPR3 JAM2 JCAD JMJD4 JMJD7-PLA2G4B JMY JUP KALRN KAT6B KATNAL1 KATNB1 KBTBD6 KBTBD8 KCNAB1 KCND2 KCND3 KCNE4 KCNH1 KCNJ12 KCNK2 KCNS3 KCTD16 KIAA1217 KIF15 KIF18B KIF20A KIF20B KIF23 KIF3B KIF4A KIRREL3 KIT KLF13 KLF2 KLF5 KLF6 KLHDC1 KLHDC8B KLHL15 KLHL8 KPRP KRAS KREMEN1 KRT34 L2HGDH LAMB3 LAMP2 LBH LBR LCE2B LCE2C LDLRAP1 LEPROTL1 LGR4 LHX9 LIFR LIG3 LIMS1 LIN7A LIX1L LMAN2L LMBRD2 LMCD1 LMNB1 LMNB2 LMOD1 LONRF1 LOXL4 LPAR3 LPAR6 LPP LRP11 LRP12 LRRC15 LRRC2 LRRC20 LRRC23 LRRC73 LRRC8B LRRN3 LRRTM3 LSM11 LYPD6B LYSMD4 MALT1 MAMDC2 MAML3 MAN1A2 MAN2A1 MANF MAP3K11 MAP3K15 MAP6 MAPK13 MAPRE1 MARCHF4 MARK2 MARS2 MAST4 MBNL1 MBNL2 MC1R MCM10 MCOLN3 MCRIP2 MCU MDFIC MECOM MED16 MED18 MEN1 MEST METTL18 MEX3B MFAP3L MFAP5 MFHAS1 MGAT3 MID1 MIF4GD MINDY2 MINDY4 MIPEP MKI67 MKLN1 MLKL MLLT11 MMP1 MMP12 MMP14 MOGS MORN1 MOXD1 MPDZ MPZ MR1 MRPL17 MRPL49 MRTFB MSC MSI2 MSRB3 MT1E MT1X MTARC2 MTHFD2L MTMR11 MTMR7 MTSS2 MTX3 MVB12A MX1 MYBL1 MYBL2 MYL3 MYLIP MYOCD NAALADL2 NADK2 NAGPA NALCN NAP1L3 NAPG NBL1 NCAPH NCKAP5 NCLN NCR3LG1 NDC80 NDST2 NDST3 NDUFB5 NECAB3 NECTIN1 NEDD1 NEFL NEFM NEGR1 NEK2 NEO1 NES NET1 NEXN NF2 NFE2L3 NFIA NFKBIA NFKBIE NFKBIZ NHLRC2 NHLRC4 NHSL3 NID2 NIN NINJ1 NIPA1 NIPSNAP2 NKX3-1 NOTCH1 NOTCH2NLC NPHP1 NPR3 NPTX1 NR1H3 NR4A1 NR4A2 NR4A3 NRARP NREP NRIP1 NTN1 NUAK1 NUDCD3 NUF2 NUP58 NUSAP1 NYNRIN OAF OAS2 OLFML2A OLFML3 OLR1 OPCML OPHN1 ORAI1 ORAI2 ORAI3 OSGEPL1 OSTM1 OTUD1 P2RX4 PACSIN3 PADI2 PAFAH1B1 PAGR1 PALS1 PANO1 PARD6G PARP4 PAWR PBK PBRM1 PC PCDH18 PCDH19 PCDHGB4 PCLAF PDCD2L PDCD4 PDE1C PDE2A PDGFB PDGFRB PDIA5 PDIK1L PDP2 PEG10 PER2 PER3 PEX6 PFKFB2 PFKL PFN2 PGAP6 PHETA1 PHF10 PHF6 PHLDB2 PHTF2 PIAS2 PIERCE1 PIERCE2 PIP5K1A PITX2 PKD2 PKIA PKN2 PKP1 PLA2G12A PLA2G15 PLAG1 PLAU PLCB4 PLCE1 PLCXD3 PLEK2 PLEKHG4 PLIN2 PLK1 PLK3 PLK4 PM20D2 PMP22 PNPLA3 PODXL POFUT1 POGLUT1 POLQ POLR2M POLR3G POMT2 POPDC3 POT1 POU2F2 PPARA PPME1 PPP1R16A PPP1R3C PPP2R1B PPP6R3 PPT1 PREX1 PRKAB2 PRKX PRMT2IP PRPS1 PRSS3 PRUNE2 PRXL2A PSKH1 PSMC3IP PSME1 PSPH PSTPIP2 PTCHD4 PTGER4 PTGFR PTGIR PTPN22 PTPRB PTPRH PTPRK PTPRQ PTX3 PURG QKI QNG1 QPCTL QSER1 R3HDM2 RAB30 RAB36 RAB7B RAC2 RAD54L RADIL RAI14 RALA RALY RASGRP1 RASGRP3 RASL10B RASSF5 RB1 RBFOX2 RBKS RBL1 RBM14-RBM4 RBM24 RBM47 RBMS1 RCAN1 RCAN2 REEP3 RELB RETREG3 RFC5 RFX7 RFXAP RGS17 RHBDD2 RHBDF2 RHOBTB3 RHPN2 RIBC1 RIGI RIN1 RIN2 RIN3 RIPOR3 RITA1 RMDN1 RNASEH1 RND3 RNF13 RNF138 RNF150 RNF24 RNFT1 RNFT2 ROBO2 RPL22L1 RPL7L1 RPS6KA6 RRAS2 RRM2 RSF1 RTL10 RTP4 S100A16 S100PBP S1PR1 SACK1D SAMD15 SAMD4A SAMD8 SAV1 SCAI SCARB1 SCARB2 SCD5 SCN3A SCN9A SDF2L1 SEMA3A SEMA4B SEMA4C SEMA4F SEMA4G SEMA6A SEMA6D SEMA7A SEPTIN3 SERPIND1 SETD7 SFRP1 SFXN2 SFXN3 SFXN5 SGMS1 SGMS2 SGPL1 SH2B3 SH3BGRL2 SH3RF1 SH3TC1 SIGIRR SIN3A SKA3 SKP2 SLC11A1 SLC11A2 SLC16A12 SLC16A13 SLC16A6 SLC17A5 SLC17A9 SLC20A1 SLC22A23 SLC25A13 SLC25A22 SLC25A43 SLC29A4 SLC30A1 SLC30A6 SLC35A3 SLC35C1 SLC35D4 SLC35E4 SLC37A1 SLC37A2 SLC37A3 SLC38A12 SLC38A4 SLC39A11 SLC39A6 SLC39A8 SLC43A1 SLC44A1 SLC46A1 SLC5A3 SLC66A1 SLC6A6 SLC7A2 SLC7A6 SLC7A7 SLC7A8 SLC8A1 SLC8B1 SLC9A7 SLC9A9 SLIT2 SMAD9 SMIM10 SMURF2 SNAI1 SNX12 SNX16 SOCS2 SOX8 SOX9 SPA17 SPEG SPP1 SPPL2A SPRING1 SPRY4 SPRYD4 SPSB2 SPTBN1 SPTBN4 SRD5A3 SS18L1 SSBP2 SSPN SSU72 SSX2IP ST3GAL2 ST3GAL3 ST3GAL5 ST6GALNAC4 STAP2 STAT1 STBD1 STC1 STEAP2 STING1 STMN1 STMN3 STX1A STXBP6 STYX SUMO2 SUSD2 SUSD3 SYNC SYNPO SYNPO2 SYT7 SYTL2 TAC1 TACC2 TADA2B TADA3 TAF13 TAF3 TAFA5 TBC1D14 TBC1D19 TBC1D8 TBC1D9B TBCEL TCEAL1 TCF4 TCF7 TCTA TDG TENM3 TENT5B TES TEX12 TFAP2A TFPI2 TGFBR2 TGFBR3 THAP12 THEMIS2 THOC5 TIGAR TIGD1 TIGD6 TIMP3 TKFC TKT TLE3 TLE4 TLR4 TM4SF19 TMC7 TMCO1 TMCO4 TMED1 TMED2 TMEM101 TMEM107 TMEM130 TMEM132B TMEM138 TMEM156 TMEM158 TMEM164 TMEM177 TMEM204 TMEM205 TMEM231 TMEM233 TMEM245 TMEM250 TMEM35A TMEM41A TMEM47 TMEM52B TMEM62 TMEM64 TMEM97 TMTC1 TMTC2 TMX1 TNFRSF10B TNFRSF1B TNFRSF6B TNFSF13B TNFSF15 TNFSF18 TNS1 TNS3 TOP2A TOR4A TP53BP2 TPBGL TPCN1 TRAF1 TRAF2 TRAF3 TRAF3IP2 TRAM1L1 TRAPPC2 TRIM14 TRIM45 TRIM47 TROAP TRPA1 TRPC4 TRPC6 TRPV2 TSHZ1 TSKU TSLP TSNAX TSPAN15 TSPAN2 TTC29 TUFT1 TUSC3 TVP23A TVP23B TWF2 TXLNB TYMP TYW2 UBE2G2 UBE2O UBLCP1 UFM1 UFSP1 UGCG UPP1 USP14 USP30 USP46 USP6NL UTS2B VAMP3 VASH2 VDR VEPH1 VGLL3 VLDLR VMA21 VMAC VPS37C VWA1 WDR45 WDR62 WLS WNT2 WWC2 XYLT1 XYLT2 YWHAH ZBED3 ZBED8 ZBTB3 ZBTB34 ZCCHC10 ZCCHC3 ZDHHC18 ZDHHC4 ZDHHC9 ZFC3H1 ZFP36 ZFP36L2 ZFP90 ZHX1 ZMYM3 ZMYND11 ZNF106 ZNF14 ZNF254 ZNF274 ZNF28 ZNF281 ZNF30 ZNF32 ZNF324B ZNF329 ZNF347 ZNF367 ZNF395 ZNF415 ZNF420 ZNF432 ZNF436 ZNF468 ZNF469 ZNF480 ZNF491 ZNF507 ZNF528 ZNF555 ZNF560 ZNF572 ZNF578 ZNF583 ZNF587B ZNF610 ZNF611 ZNF652 ZNF678 ZNF697 ZNF718 ZNF721 ZNF761 ZNF765 ZNF786 ZNF804A ZNF808 ZNF813 ZNF823 ZNF845 ZNF860 ZPLD1 ZSWIM4 ZSWIM5 ZXDB
